Gene lists read by software from the paper's tables and supplementary files (Rummagene). Names were converted to human gene symbols, whatever the organism studied; row order is not kept.

Genes (10): E2F4, ELF3, FOXA2, GATA3, ISX, KLF5, NOTO, POU5F2, RORB, SNAI2
Column: giaf101_giga-d-24-00581_original_submission.pdf-10-TF; giaf101_giga-d-24-00581_revision_1.pdf-14-TF; giaf101_giga-d-24-00581_revision_2.pdf-12-TF; giaf101_giga-d-24-00581_revision_3.pdf-10-TF

Paper: PMC12412123
